Paper: PMC8686609
Gene lists read by software from the paper's tables and supplementary files (Rummagene). Names were converted to human gene symbols, whatever the organism studied; row order is not kept.

Column: 12890_2021_Article_1796.nxml--Description
Caption: 28 immunostimulators and 12 immunoinhibitors in LUAD or LUSC (Fig. 4F, Tables 2 and **3**)  Correlation of CTSF expression with that of immunostimulators in LUAD and LUSC by TISIDBrhoC10orf54CD27CD276CD28CD40CD40LGCD48CD70CD80CD86CXCL12CXCR4ENTPD1HHLA2ICOSICOSLGIL2RAIL6IL6RKLRC1KLRK1LTAMICBNT5EPVRRAET1ETMEM173TMIGD2TNFRSF13BTNFRSF13CTNFRSF14TNFRSF17TNFRSF18TNFRSF25TNFRSF4TNFRSF8TNFRSF9TNFSF13TNFSF13BTNFSF14TNFSF15TNFSF18TNFSF4TNFSF9ULBP1
Genes (33): CCR7 CCR8 CD2 CD3E CD68 CD79A CD8A CD8B CTLA4 GZMB HLA-DPA1 HLA-DQB1 HLA-DRA IL10 IL13 IL17A IL21 IRF5 KIR2DL3 KIR2DL4 KIR2DS4 KIR3DL1 KIR3DL2 KIR3DL3 LAG3 MS4A4A STAT1 STAT4 STAT5A STAT5B STAT6 STIM1 VSIG4

Column: 12890_2021_Article_1796.nxml--Immunoinhibitor
Genes (22): ADORA2A BTLA CD160 CD244 CD274 CD96 CSF1R CTLA4 HAVCR2 IDO1 IL10 IL10RB KDR LAG3 LGALS9 NECTIN2 PDCD1 PDCD1LG2 TGFB1 TGFBR1 TIGIT VTCN1

Column: 12890_2021_Article_1796.nxml--Immunostimulators
Genes (45): CD27 CD276 CD28 CD40 CD40LG CD48 CD70 CD80 CD86 CXCL12 CXCR4 ENTPD1 HHLA2 ICOS ICOSLG IL2RA IL6 IL6R KLRC1 KLRK1 LTA MICB NT5E PVR RAET1E STING1 TMIGD2 TNFRSF13B TNFRSF13C TNFRSF14 TNFRSF17 TNFRSF18 TNFRSF25 TNFRSF4 TNFRSF8 TNFRSF9 TNFSF13 TNFSF13B TNFSF14 TNFSF15 TNFSF18 TNFSF4 TNFSF9 ULBP1 VSIR
